Source: Rummagene, which extracts columns of genes from supplementary tables. Genes are given as human symbols even where the study used another organism, and not in the table's order.

Genes (8): AK1 AK2 AK4 AK6 HK1 HK2 LDHA SLC16A7
Column: JCMM-29-e70462.nxml-TABLE_1-Protein

Paper: PMC11882391
